Paper: PMC5359932
Source: Rummagene, which extracts columns of genes from supplementary tables. Genes are given as human symbols even where the study used another organism, and not in the table's order.

Column: 12864_2017_3630_MOESM2_ESM.xlsx-S3_-_signature_A-name; 12864_2017_3630_MOESM2_ESM.xlsx-S10_-_PRECOG_z-scores-name
Genes (328): ABCA1, ABLIM3, ACE, ACVR1, ADAM9, ADAMTS2, ADM, ADORA3, ADSS1, AGFG1, ALDH6A1, ALDOA, ALDOC, AMDHD2, ANGPTL4, ANKH, ANKRD28, ANXA6, AP1B1, AP2A2, AP2M1, APLP2, APP, APPL2, ARMC9, ASAH1, ATP2A2, ATP6AP2, ATP6V0C, B3GNT7, BASP1, BBS5, BCAP31, BEX3, BLVRB, BNIP3L, CABLES1, CALM3, CALR, CALU, CANX, CARM1, CCL18, CD163, CD163L1, CD209, CD28, CD59, CD63, CD68, CD99, CDCA7L, CELSR1, CEMIP2, CEP295NL, CHID1, CHRFAM7A, CIPC, CLN6, CLPTM1, CLTA, CLTC, COL5A1, COLEC12, CPM, CR1, CR1L, CREG1, CRYBB1, CTNS, CTSA, CTSB, CTSC, CTSD, CTSL, CTSZ, CYP19A1, DAB2, DAD1, DCUN1D3, DDOST, DEXI, DHRS3, DNASE2, DYSF, EAF1, ECH1, EDNRB, ELL2, ENC1, ENOSF1, ENPP2, ENPP4, EPAS1, ERO1A, ERRFI1, F13A1, FABP5, FAH, FAM20A, FAM20C, FAM89A, FBLN5, FCGRT, FEZ2, FNIP2, FOLR2, FOLR3, FOXP1, FSCN1, FTL, FUCA1, FURIN, GAA, GADD45B, GALC, GALE, GAPDH, GBA1, GLMP, GLUL, GM2A, GNPTG, GNS, GPI, GPNMB, GPR137B, GPR34, GRAMD4, GTF2F1, GTF3C6, GYPC, HADHB, HEATR3, HEXA, HEXB, HFE, HLX, HMOX1, HS2ST1, HSD17B12, HSD17B14, HSD17B4, HSD3B7, HSP90B1, IDH1, IFNAR1, IGFBP4, IL2RA, IL6, IL7R, IQGAP2, ITFG1, ITGA9, ITGB5, ITSN1, KITLG, LAMC1, LAMP1, LAMP2, LGMN, LHFPL2, LIPA, LMAN1, LMTK1, LNPK, LOX, LPAR1, LRPAP1, LYVE1, MAF, MAN1A1, MAN1C1, MAPK13, MAPK6, MCFD2, MCOLN1, MERTK, MFSD1, MGAT4A, MGAT5, MGLL, MITF, MMD, MMP19, MPP1, MRC1, MS4A4A, MYL6B, MYO7A, NAGLU, NCLN, NEU1, NEURL2, NHLRC3, NPC1, NPL, NRP1, NRP2, NUCB1, NUDT14, NUP58, OLFML2B, P4HA1, P4HB, PALS1, PC, PCOLCE2, PDIA4, PDPN, PEBP1, PEPD, PGAP6, PGD, PIK3R6, PITHD1, PLA2G15, PLA2G7, PLAT, PLBD2, PLD1, PLD3, PLIN2, PLOD1, PLOD3, PLPP3, PLTP, PMP22, PNKD, POGLUT3, POR, PPDPF, PRR5, PTGER2, PTGFRN, PYGL, RAB11FIP5, RAB1A, RAB20, RAB3IL1, RAB42, RAB5C, RBMS1, RCN3, RENBP, RGL1, RHOU, RPN2, RRAGD, S1PR1, SCAMP4, SCCPDH, SDCBP, SDF4, SEC23B, SEC61A1, SELENOT, SEPHS2, SERPINB2, SERPINE1, SGPL1, SGTB, SH3GL1, SHB, SIAE, SIGLEC7, SIPA1L2, SLC16A10, SLC16A6, SLC17A5, SLC18B1, SLC23A2, SLC26A11, SLC2A8, SLC36A1, SLC38A6, SLC38A7, SLC3A2, SLC40A1, SLC48A1, SLC7A8, SLC9A9, SLCO2B1, SMIM3, SMOX, SMPD1, SMPDL3A, SMS, SNTB1, SNX3, SNX5, SNX9, SPIRE1, SPNS1, SPP1, SRGN, STAB1, STARD13, SUCNR1, TDP2, THBS1, TIMP2, TLN2, TMT1B, TMTC3, TNFRSF21, TNS3, TPCN1, TPD52L2, TPP1, TSHZ3, TTYH3, TUBB, TUBB3, TWF1, UAP1L1, UBASH3B, VAPA, VAT1, VEGFB, VSIG4, VWA5A, WDFY3, XCR1, YIF1B, YTHDF1, ZBED3, ZFYVE26

Column: 12864_2017_3630_MOESM2_ESM.xlsx-S4_-_signature_B-name
Genes (591): ABCA7, ABTB3, ACAA1, ACOT9, ACSS1, ACVR2A, ADAP1, ADCY7, ADGRG6, ADRB1, AEN, AFDN, ALDH2, ALOX5, ALPK1, AMER1, AMPD3, ANAPC5, ANKRD13A, ANKRD13D, ANKRD22, ANKRD44, AOAH, AP1G2, APAF1, APOBEC3A, APOBEC3B, APOBEC3D, APOBEC3G, APOL2, APOL3, ARAP3, ARHGAP27, ARHGAP30, ARHGAP31, ARHGAP45, ARHGEF1, ARHGEF12, ARHGEF2, ARHGEF3, ARHGEF6, ARRB1, ARRDC1, ARRDC2, ASPHD2, ATG16L2, ATOSB, ATP10A, ATP10D, ATXN3, ATXN7L3, AXL, BANK1, BATF2, BBC3, BCAR3, BCOR, BID, BIRC3, BMAL2, BTK, BTN2A1, BTN2A2, BTN3A1, BTN3A2, BTN3A3, C2CD2L, CALHM6, CAMK1D, CAMK2D, CAMKK2, CAPN2, CAPN3, CARD11, CARD16, CASP1, CASP10, CASP4, CASP5, CASP8, CAST, CBL, CCDC88B, CCL5, CCNH, CCNL2, CCR2, CCR5, CD1C, CD1D, CD226, CD244, CD274, CD300C, CD300E, CD48, CD58, CD74, CD80, CD9, CDC42EP1, CDC42EP3, CDC42EP4, CDKN1A, CEBPG, CFP, CGAS, CHI3L1, CHURC1, CIB1, CIITA, CIMAP1B, CKLF, CKLF-CMTM1, CLEC4A, CLEC4E, CLEC7A, CLNS1A, CMTM3, CNPPD1, COL8A2, CPED1, CRBN, CRLF3, CSK, CSNK1G2, CTBP2, CTNND1, CTSH, CUL1, CX3CR1, CXCL10, CXCL9, CYCS, CYLD, CYP2U1, CYSLTR2, DAGLB, DAPP1, DCK, DDB2, DDHD1, DDX17, DENND1B, DENND5A, DHRS4L2, DHX8, DIAPH1, DNAJA1, DOCK10, DUSP7, EEF1A1, EFNB1, EIF3H, EIF3L, EIF4E2, ELF2, ELF4, EMP3, ENHO, ERCC5, ESRRA, ETV3, EZR, FADS1, FAM111A, FAM117B, FAM43A, FAR2, FARP2, FAS, FASTKD4, FBP1, FCER1A, FCHO1, FCN1, FCN2, FDFT1, FDPS, FFAR4, FGL2, FGR, FMNL1, FMNL3, FNBP4, FOXN3, FRAT2, FRMD3, FRY, FUT7, FYB1, FYN, FYRD1, FZD1, GABBR1, GALNT10, GANC, GAPT, GBP1, GBP4, GBP5, GCH1, GIMAP1, GIMAP2, GIMAP4, GIMAP7, GIMAP8, GIT1, GPAT4, GPBAR1, GPR132, GPR141, GRK2, GRK5, GTF2I, GTF3A, HACD4, HAL, HAPLN3, HCK, HDAC5, HDAC9, HERPUD2, HIC1, HLA-DMA, HLA-DMB, HLA-DOA, HLA-DPA1, HLA-DPB1, HLA-DQA1, HLA-DQA2, HLA-DQB1, HLA-DQB2, HLA-DRA, HLA-DRB1, HLA-DRB5, HSH2D, HVCN1, ICAM2, IFIT2, IL15, IL21R, IL27RA, IL2RG, IL32, IL3RA, INPP4A, INSIG1, INTS3, INTS6L, IPCEF1, IRAG2, IRF1, IRF2, IRF4, IRF5, IRF7, ISG20, ITGA6, ITGAL, ITGAX, ITGB7, ITPRID2, ITPRIPL2, ITSN2, JAK2, JAML, JUP, KAT2B, KAT8, KCNJ2, KCNMB1, KCNN4, KCTD15, KDM1B, KDM2B, KDM5A, KDM7A, KHNYN, KIAA0040, KIAA0513, KLF13, KLF8, KLHL5, KYNU, LAT2, LFNG, LGALS2, LIMD2, LMNB1, LNPEP, LPAR5, LPCAT2, LPGAT1, LRRC75A, LRRC8C, LRRK1, LRRK2, LST1, LTA4H, LUC7L3, LY75, LY75-CD302, LYSMD2, LYST, LYZ, MADD, MAML1, MAP3K5, MAP3K7CL, MARCKSL1, MAT2B, MAX, MCMBP, MCOLN2, MCTP1, MEF2A, MEFV, MICAL1, MLLT6, MMP9, MORC3, MPZL2, MTHFD1L, MTHFR, MTMR11, MYC, MYCBP, MYCBP2, MYD88, MYO18A, MYO1F, MYOF, NAB1, NACA, NADK, NAP1L1, NCF1, NCK1, NCOA2, NDE1, NDRG2, NEMP1, NFE2, NFE2L3, NFKB1, NFKB2, NFKBIE, NHSL2, NIBAN1, NLRC4, NLRC5, NLRP1, NOD2, NOP53, NOP9, NOTCH2, NR2C2, NR3C1, NSA2, NSMF, NUB1, NUP93, NXF1, OGT, OLR1, ORAI2, OTULIN, OXR1, OXSR1, P2RX7, P2RY12, P2RY13, PAK1, PALD1, PAN2, PANK2, PARP10, PBX2, PCGF5, PCMTD1, PCNX2, PDGFB, PEA15, PELI2, PHLPP2, PIK3CD, PIK3CG, PILRA, PILRB, PKIB, PKN2, PLA2G2D, PLAC8, PLCB2, PLCG2, PLCL2, PLD4, PLEKHG3, PLEKHO1, PLK2, PLXNB2, POGK, POLDIP3, PPA1, PPARGC1B, PPM1F, PRKCE, PRKX, PSMA2, PSMB9, PSME1, PTGER4, PTGIR, PTGS1, PTK2B, PTPN13, PTPRC, QPCT, RAB11FIP1, RAB11FIP4, RAB24, RAB4B, RAP1GAP2, RASA3, RASGRP2, RASSF1, RASSF5, RBM23, RBM5, RBM6, RC3H2, RCC2, RELT, RFTN1, RFX5, RGS10, RGS12, RGS14, RGS18, RGS19, RGS2, RIPOR2, RNASE6, RNF19B, RNF41, RSL24D1, RTN1, RTP4, S100A4, S100A6, S1PR3, S1PR4, SECTM1, SEMA4A, SEMA4D, SEPTIN6, SERPINA1, SERPINB8, SERPINF1, SEZ6L, SGPP1, SH2B3, SH2D3C, SH3BP2, SIGIRR, SINHCAF, SIPA1L1, SKIL, SLAMF7, SLC1A4, SLC24A4, SLC27A3, SLC2A6, SLC38A2, SLC46A2, SLC6A12, SLC8A1, SLCO3A1, SMAD3, SMAD7, SMARCC1, SMCHD1, SMCO4, SMURF2, SNRK, SNRPB, SNX10, SNX20, SNX30, SOCS6, SORL1, SORT1, SP140, SPN, SPOP, SPSB3, SRC, SREBF2, STAT5A, STAT6, STIM2, STK38, STK38L, STX11, SUN2, SUSD3, SYNE3, SYNJ2, SYT11, SYT17, TAGAP, TANK, TAP1, TBC1D1, TBC1D2B, TBC1D4, TDRD7, TEP1, TES, TFEB, TGIF2, TIA1, TIAM1, TICAM2, TIPE2, TK2, TLR7, TLR8, TMEM131L, TMEM154, TMEM164, TMOD2, TMPO, TNFAIP2, TNFRSF10A, TNFRSF10B, TNFSF10, TNK2, TOP1MT, TRAF1, TRAF3, TRAF3IP3, TRAFD1, TRANK1, TRERF1, TRIM21, TRIM22, TRIM25, TRIM26, TRIM27, TRIM36, TRIM56, TRIP10, TSPAN32, TTLL3, TTYH2, TXNIP, TYK2, UBE2Z, UBR2, UBXN11, UNC119, USF1, USPL1, UTP6, UVRAG, VASH1, VASP, VDR, VIPR1, WARS1, WDR48, XYLT1, YWHAH, ZBED5, ZBTB18, ZBTB46, ZBTB7B, ZC3H10, ZNF266, ZNF276, ZNF397, ZNF436, ZNF618, ZNF641, ZNF672, ZNF740, ZNG1A, ZNG1B, ZNG1F

Column: 12864_2017_3630_MOESM2_ESM.xlsx-S5_-_cluster_I-name
Genes (262): ADAP1, ADAR, ADCY7, AGPAT3, ANKRD13A, ANKRD22, ANKRD44, APAF1, APOBEC3A, APOBEC3B, APOBEC3G, APOL2, APOL3, APOL6, ARHGAP27, ARHGAP30, ASCC3, ATG3, ATOSB, ATP10A, ATP5F1B, BACH1, BIN2, BIRC3, BST2, BTN3A1, BTN3A3, CALCOCO2, CALHM6, CAMK2D, CAPN2, CARD16, CASP1, CASP4, CASP7, CCR5, CCT8, CD2AP, CD300E, CD48, CDC42EP3, CFP, CHD1, CMPK2, CMTR1, CNP, CORO1A, COTL1, CRLF3, CTBP2, CUL1, CX3CR1, CXCL10, CXCL9, CYLD, DAPP1, DDX17, DDX60, DHX58, DHX9, DIAPH1, DNAJA1, DTX3L, DYNLT1, EHBP1L1, EIF2AK2, EPSTI1, FCN1, FCN2, FGL2, FGR, FUBP1, FYN, GBP1, GBP2, GBP4, GBP5, GCH1, GIMAP6, GIMAP7, GIMAP8, GPD2, GSDMD, GTPBP1, HCK, HELZ2, HERC5, HERC6, HLA-DPA1, HLA-DPB1, HLA-DQB2, HLA-DRA, HNRNPM, HNRNPR, IFI35, IFI44, IFI44L, IFI6, IFIH1, IFIT1, IFIT2, IFIT3, IFIT5, IFITM1, IFITM2, IFITM3, IL27RA, IL2RG, IRF1, IRF7, ISG15, ITGAL, ITGB7, JAK1, JAK2, KARS1, KIAA0040, KIAA0513, LAP3, LFNG, LIMD2, LMNB1, LPCAT2, LST1, LY6E, MAX, MBD2, MCMBP, MEFV, MORC3, MOV10, MTHFD2, MX1, MX2, MYD88, MYO18A, MYOF, NACA, NAPA, NBEAL2, NCOA3, NCOA7, NFKB1, NFKB2, NFKBIE, NHSL2, NLRC4, NLRC5, NMI, NOD2, NOTCH2, NR3C1, NUB1, NUP93, NXF1, OAS1, OAS2, OAS3, OASL, OXSR1, PAK1, PARP10, PARP12, PARP14, PARP9, PEA15, PIK3CG, PLAAT4, PLAC8, PLEKHO1, PLSCR1, PML, PNPT1, POGK, POLR2B, PPARGC1B, PPM1F, PRKX, PSMA2, PSMA4, PSMA5, PSMA6, PSMB10, PSMB8, PSMB9, PSME1, PSME2, PSTPIP2, PTPRC, RAB8A, RASGRP2, RASSF5, RBMX, RCSD1, RFX5, RGS19, RIGI, RIPOR2, RNF213, RSAD2, RTCB, SAMD9, SAMD9L, SEMA4A, SEMA4D, SEPTIN6, SERPINA1, SERPINB9, SF3B3, SH2D3C, SHISA5, SKIL, SLAMF7, SMAD7, SMCHD1, SNRK, SNX10, SNX20, SORT1, SP100, SP110, SPATS2L, SPN, SQOR, SRC, SSB, STAT1, STAT2, STAT6, STK38, STX11, SUN2, TAGAP, TAP1, TAP2, TMEM123, TNFSF10, TNFSF13B, TOR1B, TRAF3IP3, TRAFD1, TRIM21, TRIM22, UBA7, UBE2L6, UBE2Z, USP18, USP25, VASP, VDR, VRK2, WARS1, WDFY1, XAF1, XRN1, ZBTB7B, ZDHHC7, ZNFX1, ZNG1A, ZNG1B, ZNG1E, ZNG1F

Column: 12864_2017_3630_MOESM2_ESM.xlsx-S6_-_cluster_II-name
Genes (222): ACAP2, ADNP, AGO3, AGPS, AKAP9, ANKHD1, ANKHD1-EIF4EBP3, ANKRD11, ANKRD12, ANKRD17, ARFGEF1, ARHGDIA, ARID1A, ASH1L, ASXL2, ATAD2B, ATP11A, ATP11B, ATR, ATRX, ATXN2L, BCLAF1, BDP1, BIRC2, BIRC6, BOD1L1, BPTF, BRD10, BRD4, BRWD3, BTAF1, BZW1, CCDC88A, CCNT2, CDK12, CEP350, CIC, CMIP, CPSF6, CREBBP, DCP2, DDX21, DENND4A, DMTF1, DNAJC10, DR1, EEA1, EIF1AX, EIF2S3, EP300, EP400, ERBIN, ETNK1, EVI2B, EXOC5, FAR1, FRYL, GLIPR1, GMFB, GNAQ, GON4L, HCFC1, HECTD4, HIPK3, HNRNPH1, HTT, HUWE1, HYCC1, IBTK, ICE1, JMJD1C, KHSRP, KMT2C, KMT2D, KMT2E, KPNA4, LENG8, LNPEP, LRRC58, LTN1, LUC7L3, MAN1A2, MAPK1IP1L, MARCHF7, MBNL1, MDM4, MED13, MGA, MGRN1, MICAL2, MKLN1, MON2, NAA15, NAA50, NCOR1, NCOR2, NFAT5, NIPBL, NKTR, NPIPB3, NPIPB4, NPIPB5, NUFIP2, OSBPL8, PAFAH1B1, PANK3, PAPOLA, PCF11, PGGT1B, PHC3, PHF20L1, PHF3, PHIP, PIK3C2A, PNISR, POLR2A, POM121, POM121C, PPARD, PPIP5K2, PPP1R12A, PPP2CA, PPP4R3A, PPP4R3B, PPP6R1, PPP6R3, PRKACA, PRPF40A, PRPF8, PRR14L, PRRC2A, PRRC2C, PTAR1, PTGES3, QSER1, RALGAPB, RAPGEF6, RB1, RBM12, RBM25, RC3H1, RCBTB2, REL, RELCH, RIF1, RLIM, RO60, ROCK1, RREB1, SCAF11, SCYL2, SEC16A, SEL1L, SENP6, SERP1, SETD2, SETD5, SETX, SF1, SFPQ, SLC30A7, SMAD2, SMARCA4, SMG1, SMG7, SON, SP3, SPCS3, SPEN, SPOPL, SRCAP, SREK1, SRP9, SRRM2, SRSF1, SRSF6, STAG2, STT3B, STX7, SZT2, TAOK1, TET2, TGFB1, THOC2, TM9SF3, TMED7, TMEM33, TNPO1, TNRC18, TOP2B, TRA2B, TRAM1, TRAPPC8, TRIP11, TRRAP, U2SURP, UBAP2L, UBE2D3, UHMK1, USP3, USP34, USP8, VPS13B, VPS13C, VPS13D, WASHC4, WNK1, XPO1, YLPM1, ZEB2, ZFC3H1, ZFYVE16, ZMIZ1, ZNF121, ZNF207, ZNF267, ZNF451, ZNF518A, ZNF638, ZNF644, ZNF655, ZYX

Column: 12864_2017_3630_MOESM2_ESM.xlsx-S7_-_cluster_III-name
Genes (140): ABCA1, ADAM9, AP1B1, AP2A2, AP2M1, APLP2, APPL2, ARRDC3, ASAH1, ATP6V1A, B3GNT7, BCAP31, BLVRB, CALM3, CALU, CCL18, CD163, CD163L1, CD28, CD59, CD63, CD68, CD99, CELSR1, CEMIP2, CLTA, CLTC, COLEC12, CREG1, CTSB, CTSC, CTSD, CTSL, CTSZ, CXCL1, CXCL2, CXCL3, CXCL8, CYFIP1, DAB2, DHRS3, DPP7, DUSP2, EGR1, EPAS1, FAM20C, FCGRT, FOLR2, FTL, FUCA1, GANAB, GBA1, GLMP, GLUL, GM2A, GNPTG, GPNMB, GPR137B, HADHB, HEXA, HEXB, HMOX1, HSD17B12, HSD17B4, IDH1, IER2, IER3, IL1B, IL2RA, IL6, ITSN1, JUN, KITLG, LAMP1, LGMN, LIPA, LRPAP1, LYVE1, MAF, MAN1C1, MAPK13, MGAT5, MMD, MPP1, MRC1, NCEH1, NEU1, NHLRC3, NPC1, NPL, NRP1, NRP2, OLFML2B, P4HB, PDIA4, PEBP1, PEPD, PIGT, PITHD1, PLA2G15, PLBD2, PLEKHB2, PLOD1, PLOD3, PLPP3, PLTP, POR, PPP1R15A, PPP1R15B, RAB42, RAB5C, RCN3, RPN2, RRAGD, S1PR1, SCCPDH, SGPL1, SLC23A2, SLC36A1, SLC38A6, SLC38A7, SLC3A2, SLC40A1, SLC48A1, SLC7A8, SLC9A9, SLCO2B1, SMS, SNX5, STAB1, SUCNR1, TDP2, TIMP2, TLN2, TNFRSF21, TNS3, TTYH3, UBASH3B, VAT1, VSIG4

Column: 12864_2017_3630_MOESM2_ESM.xlsx-S8_-_common_A-name
Genes (120): ABCA1, ADAM9, AP1B1, AP2A2, AP2M1, APLP2, APPL2, ASAH1, B3GNT7, BCAP31, BLVRB, CALM3, CALU, CCL18, CD163, CD163L1, CD28, CD59, CD63, CD68, CD99, CELSR1, CEMIP2, CLTA, CLTC, COLEC12, CREG1, CTSB, CTSC, CTSD, CTSL, CTSZ, DAB2, DHRS3, EPAS1, FAM20C, FCGRT, FOLR2, FTL, FUCA1, GBA1, GLMP, GLUL, GM2A, GNPTG, GPNMB, GPR137B, HADHB, HEXA, HEXB, HMOX1, HSD17B12, HSD17B4, IDH1, IL2RA, IL6, ITSN1, KITLG, LAMP1, LGMN, LIPA, LRPAP1, LYVE1, MAF, MAN1C1, MAPK13, MGAT5, MMD, MPP1, MRC1, NEU1, NHLRC3, NPC1, NPL, NRP1, NRP2, OLFML2B, P4HB, PDIA4, PEBP1, PEPD, PITHD1, PLA2G15, PLBD2, PLOD1, PLOD3, PLPP3, PLTP, POR, RAB42, RAB5C, RCN3, RPN2, RRAGD, S1PR1, SCCPDH, SGPL1, SLC23A2, SLC36A1, SLC38A6, SLC38A7, SLC3A2, SLC40A1, SLC48A1, SLC7A8, SLC9A9, SLCO2B1, SMS, SNX5, STAB1, SUCNR1, TDP2, TIMP2, TLN2, TNFRSF21, TNS3, TTYH3, UBASH3B, VAT1, VSIG4

Column: 12864_2017_3630_MOESM2_ESM.xlsx-S9_-_common_B-name
Genes (145): ADAP1, ADCY7, ANKRD13A, ANKRD22, ANKRD44, APAF1, APOBEC3A, APOBEC3B, APOBEC3G, APOL2, APOL3, ARHGAP27, ARHGAP30, ATOSB, ATP10A, BIRC3, BTN3A1, BTN3A3, CALHM6, CAMK2D, CAPN2, CARD16, CASP1, CASP4, CCR5, CD300E, CD48, CDC42EP3, CFP, CRLF3, CTBP2, CUL1, CX3CR1, CXCL10, CXCL9, CYLD, DAPP1, DDX17, DIAPH1, DNAJA1, FCN1, FCN2, FGL2, FGR, FYN, GBP1, GBP4, GBP5, GCH1, GIMAP7, GIMAP8, HCK, HLA-DPA1, HLA-DPB1, HLA-DQB2, HLA-DRA, IFIT2, IL27RA, IL2RG, IRF1, IRF7, ITGAL, ITGB7, JAK2, KIAA0040, KIAA0513, LFNG, LIMD2, LMNB1, LPCAT2, LST1, MAX, MCMBP, MEFV, MORC3, MYD88, MYO18A, MYOF, NACA, NFKB1, NFKB2, NFKBIE, NHSL2, NLRC4, NLRC5, NOD2, NOTCH2, NR3C1, NUB1, NUP93, NXF1, OXSR1, PAK1, PARP10, PEA15, PIK3CG, PLAC8, PLEKHO1, POGK, PPARGC1B, PPM1F, PRKX, PSMA2, PSMB9, PSME1, PTPRC, RASGRP2, RASSF5, RFX5, RGS19, RIPOR2, SEMA4A, SEMA4D, SEPTIN6, SERPINA1, SH2D3C, SKIL, SLAMF7, SMAD7, SMCHD1, SNRK, SNX10, SNX20, SORT1, SPN, SRC, STAT6, STK38, STX11, SUN2, TAGAP, TAP1, TNFSF10, TRAF3IP3, TRAFD1, TRIM21, TRIM22, UBE2Z, VASP, VDR, WARS1, ZBTB7B, ZNG1A, ZNG1B, ZNG1F
